Source: Rummagene, which extracts columns of genes from supplementary tables. Genes are given as human symbols even where the study used another organism, and not in the table's order.

Genes (9): COPA, TRNT1, LACC1, AP1S3, STING1, NLRC4, CTLA4, PRKDC, STAT3
Column: v1.xml-Table_1-Protein_UniProtKB

Paper: PMC4565793
